Paper: PMC9971549
Gene lists read by software from the paper's tables and supplementary files (Rummagene). Names were converted to human gene symbols, whatever the organism studied; row order is not kept.

Column: mmc1.docx-1-Gene
Genes (11): ATM, BARD1, BRCA1, RAD51D, MRE11, CHEK1, NBN, ABRAXAS1, CHEK2, BRCA2, BRIP1

Column: mmc1.docx-5-Somatic_PV
Genes (5): BRCA1, BRCA2, ATM, PALB2, CHEK2
